Paper: PMC9066099
Source: Rummagene, which extracts columns of genes from supplementary tables. Genes are given as human symbols even where the study used another organism, and not in the table's order.

Column: ijbsv18p3066.nxml--Primer_name
Caption: Validate genes associated with antiviral, immune response, and cell storm during COVID-**1**  List of primersPTPN6LCP2ISG15EIF2AK2IL6R18sRNA
Genes (5): EIF2AK2 IL6R ISG15 LCP2 PTPN6
